Paper: PMC6428684
Source: Rummagene, which extracts columns of genes from supplementary tables. Genes are given as human symbols even where the study used another organism, and not in the table's order.

Column: v1.xml-Table_4-Unnamed_4
Genes (9): FGD4, FRMD4B, GPR137B, HMBS, METAP1, MITF, MYC, RGMB, SLC14A1

Column: v1.xml-Table_4-Unnamed_5
Genes (8): SLC25A27, SLC38A1, TMCC1, TRIM71, TUT4, XKR8, ZIM3, ZNF181
